Source: Rummagene, which extracts columns of genes from supplementary tables. Genes are given as human symbols even where the study used another organism, and not in the table's order.

Genes (52): ACBD5, ACSL1, ACTC1, ACTG1, ADIPOQ, ARHGAP10, CASP4, CAT, CCL2, CD38, CDK2, CTNNB1, EIF2AK3, ERO1A, GABARAPL1, HIF1A, HIF3A, HSPA1A, HSPA1B, IGF1, IL33, ITGA3, KAT6B, LPIN1, MYC, NAMPT, NCOA4, NOD1, NRBF2, NUPR1, PDK4, PIK3R1, PIP5K1B, PPP2R3A, PPP4C, RRAGD, RUBCN, S100A8, S100A9, SCD, SEC24D, SERPINA1, SERPINH1, SHC1, SLC7A5, SOD2, THBS2, TP53, TP53INP1, TPCN1, TSC1, VDAC3
Column: Table_5.XLSX-Sheet1-Table_S5_The_scores_of_all_DEARGs_in_the_PPI_network_calculated_by_the_Cytohubba_plugin_in_Cytoscape_software
Caption: all DEARGs in the PPI network calculated by the Cytohubba plugin are listed in **Supplementary Table 5**  Click here for additional data file

Genes (65): ACBD5, ACSL1, ACTC1, ACTG1, ADIPOQ, ALPL, AP3D1, ARHGAP10, CASP4, CAT, CCL2, CD38, CDK17, CDK2, CDKL5, CTNNB1, EIF2AK3, ERO1A, GABARAPL1, GRAMD1B, HIF1A, HIF3A, HIVEP2, HSPA1A, HSPA1B, IGF1, IL33, ITGA3, KAT6B, KLHL8, LPIN1, MYC, NAMPT, NCOA4, NFKBIZ, NOD1, NPC1, NRBF2, NUPR1, PDK4, PIK3R1, PIP5K1B, PPP2R3A, PPP4C, RALB, RRAGD, RUBCN, S100A8, S100A9, SCD, SEC24D, SERPINA1, SERPINH1, SHC1, SIK2, SLC7A5, SOD2, STING1, THBS2, TP53, TP53INP1, TPCN1, TRIM8, TSC1, VDAC3
Column: Table_4.XLSX-Sheet1-Table_S4_Identified_DEARGs_in_GSE79962
Caption: GSE79962, which we identified as DEARGs for further analysis (Figure 3A), as listed in **Supplementary Table 4**  Click here for additional data file

Genes (834): A4GALT, AAGAB, AATF, ABCC5, ABCD2, ABLIM2, ACACB, ACBD5, ACKR1, ACKR4, ACOT13, ACSL1, ACSM3, ACTC1, ACTG1, ACTN1, ADAM19, ADAM23, ADAMTS1, ADAMTS4, ADAMTS9, ADCY5, ADGRF5, ADGRG1, ADH5, ADHFE1, ADIPOQ, AGL, AGTRAP, AIF1L, AIG1, AK2, AKAP1, AKAP6, ALDOC, ALOX5, ALPL, ANGPT2, ANGPTL2, ANGPTL4, ANKRD2, ANO5, ANXA3, AP3D1, APCDD1, APOO, APOOL, AQP1, AQP4, AQP9, ARF3, ARFGAP3, ARG1, ARHGAP10, ARL6IP1, ARL8A, ARRDC3, ASB11, ASB12, ASB14, ASB15, ASB2, ASB8, ASCC2, ASF1A, ASNS, ASRGL1, ATP11A, ATP13A3, ATP1A1, ATP1A2, ATP2B4, ATP5MC1, ATXN7, ATXN7L3B, B3GALT2, B4GALT5, BACE2, BAZ1A, BCL11A, BCL3, BCL6, BCO2, BCOR, BDH1, BEX1, BHLHE40, BICD1, BLM, BMP5, BTG1, BTG2, BTNL9, C10orf71, C11orf96, C15orf61, C1QTNF1, C1R, C3orf52, C4B, C5AR1, C6orf136, CA1, CA14, CACNB2, CADPS2, CARM1, CASP4, CAT, CAVIN4, CCDC146, CCDC68, CCL11, CCL2, CCNL1, CD300LG, CD36, CD38, CD44, CD55, CDC42SE1, CDCA7L, CDH11, CDK17, CDK2, CDKL5, CEBPD, CEMIP2, CERK, CFAP126, CFAP20, CH25H, CHCHD7, CHI3L1, CHN2, CHRM2, CISH, CLIC1, CLIC6, CLYBL, CMBL, CMC1, CMIP, CNN3, COA6, COL12A1, COL4A1, COLQ, COMMD3, COQ10A, COQ3, COQ5, COX10, COX7B, CP, CPM, CPNE4, CPT2, CRIM1, CS, CSF3R, CSNK1E, CSRP2, CST7, CTNNB1, CTSH, CYB5D1, CYC1, CYP1B1, CYP4B1, CYYR1, DAXX, DCUN1D2, DDO, DDX21, DDX23, DECR1, DEFA1B, DENND4A, DEPP1, DGKD, DGLUCY, DHRS7C, DIAPH1, DISP1, DLAT, DLK1, DMAC1, DNAJC12, DNAJC19, DOCK4, DPP4, DPY19L2, DYNLT3, EBF1, EBF2, EBF3, EBP, EDIL3, EFEMP1, EFNA1, EIF1B, EIF2AK3, EIF4A1, ELF3, ELL2, ELOVL5, ENAM, ENO1, ENO2, EOGT, EPB41L2, EPB41L4B, EPM2AIP1, ERO1A, ETFDH, ETS2, ETV5, ETV6, EVA1C, EYA1, F13A1, FABP4, FABP5, FAM177A1, FAM180A, FAM217B, FAM78A, FASTKD1, FBXO40, FCN3, FGF12, FIGN, FITM1, FITM2, FLOT1, FLOT2, FMOD, FNBP1L, FNDC3A, FNDC5, FOSL2, FPGT-TNNI3K, FRMD3, FSD2, FSTL3, FTL, FUNDC2, FXYD5, G0S2, GAB2, GABARAPL1, GADD45B, GAS2, GATB, GATD3, GCA, GCNT2, GIN1, GJA1, GJC1, GK, GLCE, GLRX, GLRX5, GM2A, GMPR, GNG10, GNL3, GPAM, GPR22, GPR34, GPR4, GPRC5B, GRAMD1A, GRAMD1B, GRAMD4, GRB10, GRB14, GSTM2, GSTM4, GTF2IRD1, GTPBP8, GUCA1C, GUCY1A1, H1-1, H1-4, H3C6, HAMP, HAND2, HBA2, HBB, HBD, HDGFL3, HDHD2, HEATR5B, HECW2, HES1, HEY2, HHATL, HIF1A, HIF3A, HIGD1B, HIGD2A, HILPDA, HINT3, HIPK1, HIVEP2, HLF, HLTF, HOGA1, HRH2, HSD11B1, HSD17B8, HSPA1A, HSPA1B, HVCN1, ICA1, IER3, IFI16, IFIT1, IFITM1, IFITM2, IFRD1, IFT122, IGF1, IGFBP4, IGSF10, IL13RA1, IL15RA, IL1R1, IL1R2, IL1RAP, IL1RAPL1, IL33, IL33R, IL4R, IMPA2, IMPDH2, INSIG2, INSYN1, IP6K2, IP6K3, IPO11, IRAK3, IRF6, ISOC1, ITGA3, ITGA5, ITM2A, ITPRIP, JAK2, JARID2, JPH1, JUNB, KAT6B, KCNJ2, KCNJ8, KCNK1, KCNRG, KCTD10, KHDRBS3, KIAA1217, KLF12, KLF13, KLHL31, KLHL38, KLHL7, KLHL8, KY, LAMTOR3, LARP6, LCN2, LDHA, LDLR, LDLRAD3, LEAP2, LEO1, LGR4, LIN9, LMOD3, LONRF1, LPAR3, LPIN1, LPL, LRRC1, LRRC10, LRRC14B, LRRC39, LRRC8D, LRRN3, LSAMP, LSM6, LSMEM2, LXN, LYRM7, LYVE1, MAMDC2, MAP1B, MAP3K3, MAPKAPK2, MAPRE2, MBNL3, MCAM, MCCC1, MCTP2, MCUB, ME2, MEIS1, MFAP5, MFSD1, MID1, MID1IP1, MIDN, MLF1, MLH1, MLLT11, MMACHC, MMP8, MMUT, MPEG1, MPPED2, MPZL2, MRC1, MRPL16, MRPL27, MRPL34, MRPL35, MRPL39, MRPL48, MRPS14, MRPS25, MRPS28, MRPS31, MRPS33, MRPS7, MS4A4A, MS4A6A, MSMO1, MSN, MT-ND2, MT1A, MT1G, MT1H, MT1M, MT1X, MT2A, MTHFD1L, MTIF2, MTSS1, MTUS2, MVP, MYC, MYH9, MYL7, NALF2, NAMPT, NAV1, NCALD, NCEH1, NCOA4, NDRG3, NDUFA8, NDUFA9, NDUFAB1, NDUFB3, NDUFB5, NDUFB6, NDUFB9, NEB, NEK10, NET1, NFKBIZ, NHLRC2, NMNAT1, NNMT, NOD1, NOLC1, NOX4, NPC1, NPLOC4, NPPA, NPPB, NR1D2, NR4A3, NRBF2, NREP, NRIP1, NSDHL, NSF, NT5C1A, NUBPL, NUDT7, NUP188, NUPR1, NXPE3, ODC1, OR51E1, OSBPL6, OSBPL8, OSGEPL1, OSMR, P2RY14, PABPC1, PACS1, PAG1, PAIP2B, PANK1, PAPPA, PAQR9, PCDH7, PDE10A, PDE1C, PDE7A, PDE8A, PDE8B, PDHB, PDK4, PDLIM3, PDP1, PDPN, PDZRN3, PECAM1, PELI1, PFKM, PGAM2, PHB1, PHC2, PHKA2, PHLDA1, PI15, PIK3R1, PIKFYVE, PIP5K1B, PITPNC1, PKP2, PLA2G2A, PLAUR, PLCXD3, PLIN2, PLOD2, PLPP7, PLSCR1, PLSCR4, PM20D2, PNO1, PNP, PNPLA4, PNRC1, POLR3D, POR, PPARA, PPBP, PPDPF, PPIC, PPIP5K2, PPM1K, PPP1R13B, PPP1R18, PPP1R1C, PPP1R3A, PPP1R3C, PPP2R3A, PPP3CB, PPP4C, PPRC1, PRELID1, PRICKLE1, PROK2, PROX1, PTBP1, PTDSS1, PTER, PTGFRN, PTGIR, PTGIS, PTPN1, PTPN3, PTPN4, PTPRB, PTPRE, PTPRK, PTRHD1, PTX3, PUM3, PUS7, PXMP2, PYGL, PYGM, RAB13, RAB15, RAB31, RAB3A, RABGAP1L, RALB, RARB, RARRES1, RASSF4, RASSF8, RBP1, RBP4, RCBTB2, RCHY1, RCN1, RDH10, RELL1, RFTN2, RGN, RGS5, RGS6, RIPK2, RIPOR2, RMND5A, RNASE6, RNF10, RNF122, RNF125, RNF19B, RNF217, RPA1, RPGR, RPL22L1, RPP14, RPP25L, RRAD, RRAGD, RTN4, RTN4IP1, RUBCN, RWDD2B, S100A11, S100A12, S100A8, S100A9, SAT1, SAT2, SCD, SCN7A, SDF2L1, SDHA, SDHD, SEC24D, SEC61A1, SELENOM, SELENOS, SELL, SEMA3C, SEMA4B, SEMA6D, SERPINA1, SERPINA3, SERPINB1, SERPINE1, SERPINE2, SERPINH1, SFRP1, SGPP2, SH3KBP1, SH3RF1, SH3RF2, SHC1, SHISA5, SIK2, SIRAL1, SLC11A1, SLC16A10, SLC20A2, SLC25A12, SLC25A20, SLC25A26, SLC25A30, SLC25A37, SLC25A40, SLC26A2, SLC27A6, SLC29A1, SLC29A2, SLC2A12, SLC2A13, SLC2A3, SLC2A4, SLC39A14, SLC41A1, SLC50A1, SLC5A1, SLC6A6, SLC7A2, SLC7A5, SLCO2A1, SLCO5A1, SLMAP, SLN, SMAD3, SMC2, SMCO1, SMIM11, SMIM30, SMIM5, SMPX, SMYD1, SMYD4, SOCS3, SOD2, SP110, SPATS2L, SPHKAP, SPRING1, SPRY1, SQOR, SRGN, SRPRA, SRXN1, SSBP3, SSR3, ST3GAL6, ST8SIA6, STAT3, STC1, STEAP1, STING1, STK17A, STOM, STX11, SUCLA2, SUOX, SYCP3, SYNE1, SYNJ2BP-COX16, SYNPO2L, TACO1, TAF10, TAF1D, TBX5, TC2N, TCEAL9, TEFM, TENT5C, TFPI2, TGM2, THBS1, THBS2, TIFA, TIMM21, TIMM22, TIMMDC1, TIMP1, TIMP4, TLN2, TMED9, TMEM116, TMEM126A, TMEM144, TMEM14A, TMEM165, TMEM176A, TMEM182, TMEM203, TMEM214, TMEM38A, TMEM43, TMEM88, TMT1A, TNFAIP1, TNFRSF11B, TNFRSF1A, TNIP2, TNRC6A, TOB1, TOMM34, TP53, TP53I3, TP53INP1, TPCN1, TRIM8, TRMT61B, TRPS1, TSC1, TSPAN12, TSPAN13, TTYH2, TUBA3D, TUBA3E, TUBA8, TUBE1, TXLNA, TXLNB, UACA, UBALD2, UBOX5, UCHL1, UGCG, UGDH, UPP1, UQCRB, UQCRH, UQCRHL, USP2, USP22, USP54, UTP4, VBP1, VCAN, VCL, VDAC3, VIT, VSNL1, WDR43, WTAP, XIRP1, XPO6, YARS1, YBX3, YIPF1, YWHAH, ZDBF2, ZDHHC2, ZDHHC9, ZFP3, ZFP36, ZFP36L1, ZFPM2, ZFX, ZNF181, ZNF189, ZNF385D, ZNF460, ZNF486, ZNF521, ZNF552, ZNF622, ZNF682, ZNF780B, ZNF814, ZPR1
Column: Table_3.XLSX-Sheet1-Table_S3_Identified_DEGs_in_GSE79962
Caption: were upregulated in septic hearts, while 490 were downregulated (Figure 2C), as listed in **Supplementary Table 3**  Click here for additional data file

Genes (1156): ABCB6, ABHD5, ABL1, ABL2, ABR, ACAP2, ACAP3, ACBD5, ACKR5, ACLY, ACP2, ACSL1, ACTA1, ACTA2, ACTB, ACTC1, ACTG1, ACTG2, ACTR2, ACTR3, ACTR3B, ADIPOQ, AFG2A, AFG2B, AFG3L2, AGER, AGFG1, AGT, AGTR1, AGTR2, AKT1, AKT1S1, AKT2, AKT3, ALB, ALK, ALPG, ALPI, ALPL, ALPP, AMBRA1, AMFR, ANK1, ANK2, ANK3, ANKK1, ANKRD28, ANKRD44, ANXA7, AP1AR, AP1B1, AP1G1, AP1G2, AP1M1, AP1M2, AP1S1, AP1S2, AP1S3, AP2A1, AP2A2, AP2B1, AP2M1, AP2S1, AP3D1, AP3M1, AP3M2, AP4B1, AP4E1, AP4M1, APAF1, APOL1, APOL6, APP, ARAF, ARF6, ARFGEF1, ARFGEF2, ARHGAP10, ARHGAP26, ARHGAP42, ARHGEF17, ARHGEF4, ARHGEF9, ARL2, ARNT, ARNT2, ARSA, ARSB, ATF4, ATF6, ATG10, ATG101, ATG12, ATG13, ATG14, ATG16L1, ATG16L2, ATG2A, ATG2B, ATG3, ATG4A, ATG4B, ATG4C, ATG4D, ATG5, ATG7, ATG9A, ATG9B, ATIC, ATM, ATP13A2, ATR, AURKA, AXL, BAD, BAG1, BAG3, BAG6, BAIAP2, BAK1, BAX, BBC3, BCKDHA, BCL2, BCL2L1, BCL2L11, BCR, BDNF, BECN1, BECN2, BID, BIRC2, BIRC5, BIRC6, BLK, BMAL1, BMAL2, BMF, BNIP1, BNIP3, BNIP3L, BOK, BRAF, BRCA1, BRSK1, BRSK2, BST2, C19orf12, C9orf72, CALCOCO2, CAMK1, CAMK1D, CAMK1G, CAMK2B, CAMK2D, CAMK2G, CAMK4, CAMKK1, CAMKK2, CAMP, CANX, CAPN1, CAPN10, CAPN11, CAPN12, CAPN13, CAPN14, CAPN2, CAPN3, CAPN5, CAPN6, CAPN7, CAPN8, CAPN9, CAPNS1, CAPNS2, CASP1, CASP2, CASP3, CASP4, CASP8, CASP9, CAST, CAT, CATSPER4, CCL2, CCND1, CCR2, CD38, CD4, CD46, CDK1, CDK11A, CDK13, CDK16, CDK17, CDK18, CDK2, CDK5, CDKL1, CDKL4, CDKL5, CDKN1A, CDKN1B, CDKN2A, CDKN2D, CEBPB, CELF1, CELF3, CELF5, CFLAR, CHEK1, CHMP2A, CHMP2B, CHMP3, CHMP4A, CHMP4B, CHMP4C, CHMP6, CHRND, CHUK, CIP2A, CISD1, CISD2, CLEC11A, CLEC12A, CLEC16A, CLN3, CLOCK, CLTA, CLTB, CLTC, COPZ1, COX5A, CSF2, CSHL1, CSNK1A1L, CSNK1D, CSNK1G2, CSNK2A1, CSNK2A2, CSNK2B, CTNNB1, CTSB, CTSD, CTSE, CTSL, CTSV, CX3CL1, CXCL12, CXCR3, CXCR4, CYB5A, CYBB, DACT1, DAP, DAP3, DAPK1, DAPK2, DAPK3, DAW1, DCN, DDIT3, DDIT4, DENND3, DEPTOR, DES, DICER1, DIRAS3, DLC1, DNAJA3, DNAJB1, DNAJB9, DNM1, DNM1L, DNM2, DNM3, DNPEP, DRAM1, DRAM2, DUSP4, DVL2, E2F1, E2F2, EDEM1, EEF1A1, EEF1A2, EEF2, EEF2K, EGFR, EI24, EIF2AK1, EIF2AK2, EIF2AK3, EIF2AK4, EIF2B1, EIF2S1, EIF4E, EIF4E1B, EIF4EBP1, EIF4EBP2, EIF4EBP3, EIF4G1, EIF4G2, ENG, EP300, EPAS1, EPG5, EPHA2, EPHA3, EPHA4, EPHA5, EPHB1, EPHB2, EPHB3, EPM2A, EPN1, EPN2, EPN3, EPO, ERBB2, ERBB3, ERBB4, ERBIN, ERFE, ERN1, ERN2, ERO1A, EVA1A, EXOC1, EXOC2, EXOC3, EXOC3L1, EXOC3L4, EXOC4, EXOC5, EXOC6, EXOC6B, EXOC7, EXOC8, FADD, FAS, FBXL2, FBXL20, FBXO7, FBXW7, FGFR1, FGFR2, FGFR3, FGR, FIS1, FKBP1A, FKBP1B, FKBP8, FLCN, FLT3LG, FN1, FOS, FOXO1, FOXO3, FUNDC1, GAA, GAB1, GABARAP, GABARAPL1, GABARAPL2, GABBR2, GAPDH, GAPDHS, GATA4, GBF1, GFAP, GFER, GHRL, GJA4, GLIPR2, GNAI3, GNRH2, GOLGA2, GOPC, GPR18, GPR37, GRAMD1B, GRB2, GRID1, GRID2, GRP, GSK3B, GTF2IRD2B, HARBI1, HCK, HDAC1, HDAC10, HDAC2, HDAC4, HDAC5, HDAC6, HDAC7, HERC1, HGS, HIF1A, HIF3A, HIVEP2, HMGB1, HMOX1, HRAS, HSF1, HSP90AA1, HSP90AB1, HSPA1A, HSPA1B, HSPA1L, HSPA2, HSPA5, HSPA6, HSPA8, HSPB8, HSPG2, HTR2B, HTT, HUNK, IARS1, ICMT, IDO1, IFNG, IFNGR1, IGF1, IGF1R, IKBKB, IKBKE, IKBKG, IL11, IL17A, IL1B, IL2, IL24, IL3, IL33, IL6, INS, INSR, INSRR, IRGM, IRS1, IRS2, IRS4, ITGA3, ITGA6, ITGB1, ITGB4, ITPR1, ITPR2, ITPR3, JUN, KAT5, KAT6A, KAT6B, KAT7, KAT8, KDM4A, KDR, KEAP1, KIF25, KIF5B, KIF5C, KLHL1, KLHL12, KLHL13, KLHL17, KLHL18, KLHL2, KLHL20, KLHL24, KLHL28, KLHL4, KLHL5, KLHL8, KPNA6, KRAS, KRT18, KRT5, KRT6A, KRT6B, KRT6C, KRT71, KRT72, KRT73, KRT74, KRT75, KRT76, KRT79, KRT8, KRT81, KRT82, KRT83, KRT84, KRT85, KSR1, LACRT, LAMP1, LAMP2, LAMP3, LAPTM4B, LARP1, LATS2, LCK, LEP, LEPR, LETM1, LMX1B, LPIN1, LPIN2, LRBA, LRRK2, LRSAM1, LYST, LZTS1, MAF1, MAN2A2, MAN2B1, MAN2C1, MAP1LC3A, MAP1LC3B, MAP1LC3C, MAP1S, MAP2K1, MAP2K2, MAP2K3, MAP2K4, MAP2K5, MAP2K7, MAP3K14, MAP3K6, MAP3K7, MAP4K1, MAP4K2, MAP4K3, MAP4K5, MAPK1, MAPK10, MAPK14, MAPK15, MAPK3, MAPK7, MAPK8, MAPK8IP1, MAPK9, MAPKAP1, MAPT, MARK1, MARK2, MARK3, MARK4, MBOAT4, MBTPS2, MCL1, MCOLN1, MCOLN3, MDM2, MEFV, MEGF10, MELK, MERTK, MET, MFN1, MFN2, MFSD8, MID2, MINK1, MITF, MLST8, MMP10, MT3, MTCL2, MTDH, MTM1, MTMR1, MTMR14, MTMR2, MTMR3, MTMR4, MTMR6, MTMR7, MTMR8, MTMR9, MTOR, MTRF1L, MVB12A, MX1, MX2, MYC, MYD88, MYL3, MYLK, MYLK3, MYO3A, MYOCD, NACC1, NAF1, NAMPT, NAPSA, NBEA, NBR1, NCF1, NCKAP1, NCOA4, NCR3, NDRG1, NEU3, NFE2L1, NFE2L2, NFE2L3, NFKB1, NFKB2, NFKBIA, NFKBIB, NFKBID, NFKBIE, NFKBIZ, NGF, NHLRC1, NKX2-3, NLRC3, NLRC4, NLRC5, NLRP1, NLRP12, NLRP13, NLRP14, NLRP3, NLRP4, NLRP5, NLRP6, NLRP7, NLRP8, NLRP9, NLRX1, NOD1, NOD2, NOS1, NOS2, NOS3, NPAS2, NPAS3, NPC1, NQO1, NR1D1, NRAS, NRBF2, NRBP2, NRG1, NRG2, NRG3, NTRK2, NUAK1, NUAK2, NUPR1, NVL, OCRL, OPA1, OPHN1, OPTN, OSTM1, P4HB, PA2G4, PAFAH1B2, PAK1, PAK2, PAK3, PAK4, PAK5, PAK6, PARP1, PCGF1, PDK1, PDK2, PDK4, PDPK1, PEA15, PELP1, PEX1, PEX14, PEX3, PEX5, PEX5L, PGA3, PGA4, PGA5, PGAM5, PI4KB, PIK3C2A, PIK3C2B, PIK3C3, PIK3CA, PIK3CB, PIK3CD, PIK3CG, PIK3R1, PIK3R2, PIK3R4, PIM2, PINK1, PIP4K2A, PIP4K2B, PIP4K2C, PIP5K1A, PIP5K1B, PIP5K1C, PKM, PKN1, PKN2, PKN3, PLA2G4A, PLCB4, PLCD1, PLCE1, PLCG1, PLCH1, PLCH2, PLD1, PLD2, PLEKHF1, PLG, PLK2, PNCK, POC1A, POC1B, POLDIP2, POLG, PPARG, PPFIA4, PPP1CA, PPP1CC, PPP1R15A, PPP2CA, PPP2CB, PPP2R1A, PPP2R1B, PPP2R2A, PPP2R2B, PPP2R2C, PPP2R2D, PPP2R3A, PPP2R3B, PPP2R3C, PPP2R5A, PPP2R5B, PPP2R5C, PPP2R5D, PPP2R5E, PPP4C, PPP6C, PREX1, PREX2, PRKAA1, PRKAA2, PRKAB1, PRKAB2, PRKACA, PRKACB, PRKAR1A, PRKCA, PRKCB, PRKCD, PRKCE, PRKCG, PRKCH, PRKCI, PRKCQ, PRKCZ, PRKD1, PRKDC, PRKN, PRMT1, PRMT3, PRMT8, PRNP, PRODH, PRR5, PRR5L, PSAP, PSEN1, PTEN, PTGER2, PTK6, PTPA, PTPN22, PYCARD, QSOX1, RAB10, RAB11A, RAB12, RAB1A, RAB1B, RAB24, RAB33B, RAB5A, RAB5B, RAB5C, RAB7A, RAB8A, RAB9A, RABGEF1, RAC1, RAC3, RACK1, RAF1, RALA, RALB, RALGAPA1, RALGAPA2, RALGAPB, RAPGEF3, RASD2, RASIP1, RB1, RB1CC1, RCAN1, REL, RELA, RELB, RET, RGL1, RGS19, RHEB, RICTOR, RIPK1, RIPK4, RNASEL, RNF152, RNF5, RNF7, ROCK1, ROCK2, RPS6KA1, RPS6KA3, RPS6KA4, RPS6KA6, RPS6KB1, RPS6KB2, RPTOR, RRAGA, RRAGB, RRAGC, RRAGD, RUBCN, RUBCNL, RUNX1, RUNX3, RYR1, RYR2, S100A8, S100A9, S1PR3, SAR1A, SAR1B, SBF2, SCD, SCOC, SDHB, SEC16A, SEC16B, SEC23A, SEC23B, SEC24B, SEC24C, SEC24D, SERPINA1, SERPINH1, SESN1, SESN2, SESN3, SGK2, SGSM2, SH3BP4, SH3GL1, SH3GL2, SH3GL3, SH3GLB1, SH3GLB2, SHC1, SHC2, SHC3, SHC4, SIDT1, SIDT2, SIK1, SIK2, SIK3, SIM2, SIN3A, SIN3B, SIPA1L3, SIRT1, SIRT2, SIRT6, SLC1A1, SLC1A2, SLC1A4, SLC1A5, SLC1A6, SLC1A7, SLC33A1, SLC36A1, SLC36A4, SLC3A1, SLC3A2, SLC7A10, SLC7A11, SLC7A5, SLC7A6, SLC7A7, SLC7A8, SLC7A9, SMAD2, SMAD4, SMPD1, SMPDL3B, SMYD3, SNAI1, SNAP29, SNCA, SNF8, SNRK, SNRNP40, SNRPE, SNX1, SNX30, SNX4, SOAT1, SOD1, SOD2, SORCS2, SOS1, SOS2, SOX2, SPATA13, SPG7, SPHK1, SPNS1, SPP1, SPTLC1, SPTLC2, SPTSSA, SQSTM1, SRC, SREBF2, SRPX, ST13, STAM, STAM2, STAT1, STIM1, STING1, STK11, STK24, STK25, STK26, STK36, STK38, STK38L, STK4, STUB1, STX17, STX7, STX8, STXBP1, STXBP2, STXBP3, SUPT20H, SUPT5H, SVIP, SYNPO2, TAB2, TAB3, TACR2, TAS1R3, TBC1D10A, TBC1D10B, TBC1D10C, TBC1D12, TBC1D14, TBC1D16, TBC1D17, TBC1D25, TBC1D4, TBC1D5, TBC1D7, TBC1D9, TBC1D9B, TBK1, TCHP, TCIRG1, TECPR1, TELO2, TEP1, TFE3, TFEB, TGFB1, TGFBRAP1, THBS2, THPO, TICAM1, TICAM2, TIGAR, TLE5, TLR1, TLR3, TLR4, TLR5, TLR6, TLR7, TLR9, TM9SF1, TM9SF2, TM9SF3, TM9SF4, TMBIM6, TMEM59, TMEM74, TNF, TNFAIP2, TNFRSF10B, TNFSF10, TNIK, TNS1, TNS2, TNS3, TOMM7, TOP1MT, TOR1B, TP53, TP53INP1, TP53INP2, TP63, TP73, TPCN1, TPCN2, TPR, TPTE2, TRADD, TRAF1, TRAF2, TRAF3, TRAF4, TRAF5, TRAF6, TRAPPC1, TRAPPC10, TRAPPC2, TRAPPC3, TRAPPC4, TRAPPC5, TRAPPC6A, TRAPPC6B, TRAPPC8, TRAPPC9, TRIB3, TRIM13, TRIM17, TRIM21, TRIM22, TRIM5, TRIM65, TRIM8, TRRAP, TSC1, TSC2, TSG101, TUFM, TUSC1, UBASH3B, UBB, UBC, UBE2A, UBE2D2, UBE2D3, UBE2H, UBE2J2, UBE2L3, UBE2N, UBQLN1, UBR4, UCP2, UGT1A1, UGT1A10, UGT1A6, UGT1A9, UGT2A1, UGT2A3, UGT2B10, UGT2B15, UGT2B17, UGT2B28, UGT2B4, UGT2B7, ULK1, ULK2, ULK3, USP10, USP13, USP19, USP30, USP33, UVRAG, VAMP3, VAMP7, VAMP8, VCP, VDAC1, VDAC2, VDAC3, VEGFA, VIM, VMP1, VPS13A, VPS13C, VPS16, VPS18, VPS25, VPS28, VPS33A, VPS33B, VPS36, VPS37A, VPS37B, VPS37C, VPS37D, VPS39, VPS41, VPS45, VPS51, VTI1A, VTI1B, WAC, WASHC1, WDFY3, WDFY4, WDR24, WDR3, WDR45, WDR45B, WDR5, WDR5B, WDR6, WIPI1, WIPI2, XBP1, XPO1, YES1, YME1L1, YWHAQ, ZBTB24, ZC3H12A, ZFYVE1, ZKSCAN3
Column: Table_1.XLSX-Sheet1-Table_S1_The_merged_autophagy-related_gene_set
Caption: After deduplication of genes, the merged ARG set contained 1,167 ARGs, as listed in **Supplementary Table 1**  Click here for additional data file

Paper: PMC9378994
